Source: Rummagene, which extracts columns of genes from supplementary tables. Genes are given as human symbols even where the study used another organism, and not in the table's order.

Genes (7): ACTA2 GAPDH KDR MYH11 PECAM1 SMTN TAGLN
Column: loac026_suppl_Supplementary_Material.pdf-17-Gene

Paper: PMC11749495
